Paper: PMC11284228
Source: Rummagene, which extracts columns of genes from supplementary tables. Genes are given as human symbols even where the study used another organism, and not in the table's order.

Column: 41419_2024_6926_MOESM5_ESM.xlsx-Primers-RT-QPCR_primers
Genes (6): CXCL8 IL33 IL6 S100A9 TP63 TSC22D3
